Paper: PMC5741595
Gene lists read by software from the paper's tables and supplementary files (Rummagene). Names were converted to human gene symbols, whatever the organism studied; row order is not kept.

Column: Data_Sheet_1.docx-1-ID; fneur-08-00688.nxml--ID
Caption: Click here for additional data file
Genes (8): C12orf57 C2 C3 C4A C5 C6 C7 C9
